Paper: PMC9746874 (part 1 of 2)
Gene lists read by software from the paper's tables and supplementary files (Rummagene). Names were converted to human gene symbols, whatever the organism studied; row order is not kept.

Column: DataSheet1.PDF-6-epitheliums
Caption: Click here for additional data file
Genes (15): AAMP, AATF, ABCE1, ABHD12, ABHD17C, ABHD2, ACADVL, ACOT9, ACP1, ACSL3, ACSS1, ACTA2, ACTB, ACTG1, ACTL10

Column: DataSheet1.PDF-6-epitheliums_1
Caption: Click here for additional data file
Genes (20): A2M, AAMDC, ABCA10, ABCA6, ABCA8, ABI3BP, ACTA2, ACTB, ACTG1, ACTG2, ACTN1, ACTN4, ACTR2, ACTR3, ADAMDEC1, ADAMTS12, ADAMTS4, ADAP2, ADH1B, ADI1

Column: DataSheet1.PDF-6-MKs
Caption: Click here for additional data file
Genes (21): BTG1, CD52, CYBA, EEF1A1, EEF1D, FAU, HLA-A, HLA-C, HNRNPA1, NACA, NKG7, PFDN5, PFN1, PSME1, RACK1, S100A4, S100A6, TMSB10, TXNIP, UBA52, UQCRB

Column: DataSheet1.PDF-7-ACTN4
Caption: Click here for additional data file
Genes (40): ACTR10, ACTR3, ADAM10, ADAM9, ADGRG1, ADGRG6, ADH5, ADIPOR1, ADNP, ADORA2B, ADRM1, AGA, AGPAT2, AGR2, AGR3, AGTRAP, AHSA1, AIMP1, AKR1A1, AKR1B10, AKR1C3, AKR7A2, AKR7A3, ALAS1, ALDH1A1, ALDH1B1, ALDH1L1, ALDH2, ALDH3B1, ALDOB, ALG1, ALG3, ALG5, ANAPC13, ANAPC16, ANKH, ANKRD39, ANO1, ANP32A, ANP32B

Column: DataSheet1.PDF-7-ADIRF
Caption: Click here for additional data file
Genes (42): ADM, ADRM1, AEBP1, AHNAK, AIDA, AKR1A1, AKR1B1, ALKBH7, ANAPC11, ANAPC13, ANAPC16, ANGPTL1, ANGPTL2, ANP32B, ANTXR1, ANXA11, ANXA2, ANXA5, ANXA6, AP1S1, AP2B1, AP2M1, AP2S1, AP3S1, APEX1, APOC1, APOE, APP, APRT, AQP8, ARF1, ARF3, ARF4, ARHGAP1, ARHGAP29, ARHGDIA, ARHGDIB, ARID5B, ARL2, ARL2BP, ARL6IP4, ARL6IP5

Column: DataSheet1.PDF-7-COX7C
Caption: Click here for additional data file
Genes (43): ARPC3, ATP5MC2, ATP5MG, BTF3, CALM1, CD3E, CD48, CD74, CHCHD2, COMMD6, CORO1A, COX4I1, COX6C, CST7, DDX5, EDF1, EEF1B2, EEF2, EIF3E, EMP3, GNLY, GZMA, H3-3B, HCST, HINT1, HLA-DPB1, IFITM2, IL32, LGALS1, LITAF, MYL12B, NOP53, PNRC1, PPIA, S100A10, S100A11, SLC25A6, SRP14, TMA7, TOMM7, TPT1, VIM, ZFP36L2

Column: DataSheet1.PDF-8-ANXA1
Caption: Click here for additional data file
Genes (40): ANXA11, ANXA2, ANXA3, ANXA4, ANXA5, ANXA7, AOAH, AP1M2, AP1S1, AP2B1, AP2S1, AP3B1, AP3S1, AP5Z1, APEX1, APIP, APMAP, APOC1, APOL1, APOL6, APRT, AQP8, ARCN1, ARF1, ARF4, ARF5, ARFGAP3, ARFGEF2, ARHGAP29, ARHGDIA, ARID3A, ARID5B, ARL1, ARL2, ARL5A, ARL6IP1, ARL6IP4, ARL6IP5, ARMCX6, COA8

Column: DataSheet1.PDF-8-ARPC1A
Caption: Click here for additional data file
Genes (43): ARPC1B, ARPC2, ARPC3, ARPC4, ARPC5, ARPC5L, ARPP19, ASAH1, ASF1A, ASPN, ATF3, ATF4, ATG101, ATL3, ATOX1, ATP1A1, ATP1B3, ATP2A2, ATP2B4, ATP5F1A, ATP5F1B, ATP5F1C, ATP5F1D, ATP5F1E, ATP5IF1, ATP5MC1, ATP5MC2, ATP5MC3, ATP5ME, ATP5MF, ATP5MG, ATP5MJ, ATP5MK, ATP5PB, ATP5PD, ATP5PF, ATP5PO, ATP6V0B, ATP6V0E1, ATP6V1D, ATP6V1E1, ATP6V1F, GET3

Column: DataSheet1.PDF-8-TRAC
Caption: Click here for additional data file
Genes (42): ANXA1, APRT, CCNI, CD37, CD3D, CD53, CD7, CIRBP, CMC1, COX7A2, CRIP1, CTSW, CTTN, EIF3G, EIF3K, EIF4A2, FGFBP2, GMFG, GSTP1, GZMB, GZMH, HLA-E, ID2, IFITM1, IL2RG, KLRD1, LSP1, MAP3K7CL, NDUFB2, NDUFB7, NPM1, OST4, PLAAT4, PLAC8, PPP1CA, PRF1, PTPRC, RAC2, SH3BGRL2, SSR2, TNNC2, TSC22D1

Column: DataSheet1.PDF-9-ARPC1A
Caption: Click here for additional data file
Genes (43): ARPC1B, ARPC2, ARPC3, ARPC4, ARPC5, ARPC5L, ARRDC1, ASCL2, ASL, ASPH, ASRGL1, ASS1, ATG101, ATG3, ATIC, ATP2A2, ATP5F1A, ATP5F1B, ATP5F1C, ATP5F1E, ATP5MC2, ATP5MF, ATP5PO, ATP6V0B, ATP6V1E1, ATP6V1F, ATP6V1G1, ATP9A, ATRAID, AUP1, AURKAIP1, AXIN2, B3GAT3, B3GNT3, B9D2, BACE2, BAG1, BAG2, BAG3, BAIAP2L2, BANF1, BAZ1A, GET3

Column: DataSheet1.PDF-9-ATP6V1G1
Caption: Click here for additional data file
Genes (43): ATRAID, AUP1, AURKAIP1, AXL, B2M, B3GNT2, BAD, BAG1, BANF1, BAX, BCAM, BCL7B, BEX3, BGN, BHLHE40, BLOC1S1, BMP1, BMP4, BNIP3L, BRK1, BSG, BTF3, BTF3L4, BTG2, BUD31, C11orf58, C11orf96, C12orf57, C12orf75, C16orf89, C18orf32, C19orf33, C19orf53, C1QTNF1, C1QTNF6, C1R, C1orf122, C1orf21, C1orf54, COXFA4L3, FAM174C, LTAP1, MICOS13

Column: DataSheet1.PDF-9-PSMA7
Caption: Click here for additional data file
Genes (41): ARPC2, ATP5F1E, ATP5PO, CA2, CD63, CFL1, CLIC1, CLU, CNBP, EIF3F, EIF3H, ELOB, EVL, HNRNPA2B1, HNRNPDL, HSPA8, ISG20, ITGB2, LAPTM5, LDHB, LIMD2, N4BP2L2, NCOA4, PABPC1, POLR2L, PSAP, PSMB9, PVALB, RNF11, RSU1, SARAF, SNRPD2, SPARC, SRSF5, SUMO2, TLE5, TMEM40, TMEM59, TRIR, UBC, UBXN1

Column: DataSheet1.PDF-10-BBX
Caption: Click here for additional data file
Genes (42): ADISSP, ARLN, BCAP29, BCAP31, BCL11A, BCL2L1, BCL2L14, BET1, BFAR, BHLHE40, BID, BLVRB, BLZF1, BMP4, BNIP1, BOLA1, BRCC3, BRD4, BRK1, BRMS1, BROX, BSPRY, BTF3, BTNL3, BUD23, BUD31, BZW1, C11orf24, C11orf58, C11orf71, C12orf75, C19orf33, C19orf53, C1QBP, C2, C4BPB, C6orf47, CZIB, FAM174C, LTAP1, MYG1, NICOL1

Column: DataSheet1.PDF-10-C1S
Caption: Click here for additional data file
Genes (41): ADISSP, AOPEP, ARLN, BBLN, C2, C3, C5orf24, CA1, CA4, CABIN1, CADM1, CALD1, CALM1, CALM2, CALM3, CALR, CALU, CAMK2G, CAMLG, CAMTA1, CAP1, CAPN2, CAPNS1, CAPZA2, CAPZB, CARD16, CARHSP1, CAST, CAV1, CAV2, CAVIN1, CAVIN3, CBR1, CBX3, CBX6, CCDC102B, CCDC107, CCDC3, CCDC34, NICOL1, RBIS

Column: DataSheet1.PDF-10-PTCRA
Caption: Click here for additional data file
Genes (43): ACAP1, C19orf53, CCL4, CCL5, CDC14B, COX5B, COX6B1, CTSA, CUTA, CXCR4, EIF1, EIF3L, ERP29, GSTK1, GUK1, GZMM, HLA-B, HLA-DPA1, HLA-F, HSP90AA1, ITM2B, NDUFA13, PGRMC1, PPIB, PRDX6, PRR13, RBM3, RBM39, SAP18, SEC61B, SEC61G, SEPTIN7, SLC25A3, SNRPG, SPCS1, SUB1, TAGLN2, TMEM258, TSPO, UBB, UBE2D3, VAMP8, YBX1

Column: DataSheet1.PDF-11-C8orf59
Caption: Click here for additional data file
Genes (43): AOPEP, BBLN, CA1, CA7, CAB39L, CACUL1, CACYBP, CADPS, CALM1, CALM2, CALM3, CALR, CANX, CAP1, CAPG, CAPN1, CAPNS1, CAPS, CAPZA1, CAPZA2, CAPZB, CASP1, CASP6, CASP8, CAST, CAVIN3, CCDC107, CCDC167, CCDC25, CCDC43, CCDC85B, CCDC86, CCDC88B, CCL5, CCNB1, CCNB2, CCNC, CCNI, CCNQ, CCRL2, CCT2, CCT3, CCT4

Column: DataSheet1.PDF-11-CCDC59
Caption: Click here for additional data file
Genes (43): CCDC68, CCDC85B, CCDC90B, CCL11, CCL13, CCL2, CCL5, CCL8, CCND1, CCNI, CCPG1, CCT8, CD151, CD24, CD248, CD276, CD302, CD55, CD59, CD63, CD7, CD9, CD99, CDC37, CDC42, CDC42EP1, CDH11, CDH6, CDIPT, CDK2, CDK2AP2, CDK4, CDKN1A, CEBPB, CEBPD, CEP85L, CERCAM, CFAP97, CFD, CFH, CFL1, CHCHD2, CHCHD5

Column: DataSheet1.PDF-11-ATP5MF
Caption: Click here for additional data file
Genes (7): CD2, F13A1, MYH9, RGS18, RSL24D1, SKP1, TRAF3IP3

Column: DataSheet1.PDF-12-CCT5
Caption: Click here for additional data file
Genes (42): CCT6A, CCT7, CCT8, CCZ1, CD151, CD164, CD177, CD24, CD320, CD44, CD46, CD47, CD55, CD59, CD63, CD68, CD74, CD82, CD9, CD99, CDC123, CDC20, CDC25B, CDC26, CDC37, CDC42, CDC42EP5, CDH3, CDIPT, CDK2AP2, CDK8, CDKN2A, CDX2, CEACAM6, CENPF, CENPW, CERS2, CES1, CETN2, CFAP298, CFAP36, CFB

Column: DataSheet1.PDF-12-CHD4
Caption: Click here for additional data file
Genes (43): CHL1, CHMP2A, CHMP4B, CHMP5, CHN1, CHPF, CHPT1, CHURC1, CISD1, CISD2, CITED2, CIZ1, CKAP4, CLDN3, CLDN4, CLIC1, CLIC4, CLK1, CLMN, CLPP, CLTA, CLTB, CLTC, CMC2, CMTM3, CNIH1, CNIH4, CNN1, CNN2, CNN3, CNPY2, COA1, COA4, COL11A1, COL12A1, COL13A1, COL14A1, COL18A1, COL1A1, COL1A2, COL3A1, COL4A1, COL4A2

Column: DataSheet1.PDF-13-CFL1
Caption: Click here for additional data file
Genes (43): CGREF1, CHCHD2, CHCHD5, CHCHD7, CHID1, CHKB, CHMP3, CHMP4A, CHMP4B, CHMP4C, CHORDC1, CHPF, CHTF8, CHURC1, CIB1, CINP, CIRSR, CIZ1, CKMT1A, CKMT1B, CKS2, CLCA1, CLCN3, CLDN1, CLDN12, CLDN3, CLDN4, CLDND1, CLIC1, CLIC3, CLK1, CLNS1A, CLPTM1, CLTA, CLTB, CMC2, CMIP, CMPK1, CMTM6, CMTM8, CNBP, CNIH1, CNIH4

Column: DataSheet1.PDF-13-COL5A1
Caption: Click here for additional data file
Genes (43): COL5A2, COL6A1, COL6A2, COL6A3, COL8A1, COLEC12, COMMD6, COMMD7, COMT, COPE, COPS3, COPS9, CORO1B, COX14, COX17, COX20, COX4I1, COX4I2, COX5A, COX5B, COX6A1, COX6B1, COX6C, COX7A1, COX7A2, COX7A2L, COX7B, COX7C, COX8A, CP, CPE, CRIM1, CRIP1, CRIP2, CRIPT, CRTAP, CRTC3, CRYAB, CSDE1, CSNK2B, CSPG4, CSRP1, CSRP2

Column: DataSheet1.PDF-14-CNN2
Caption: Click here for additional data file
Genes (43): CNPPD1, CNPY2, COA3, COA4, COA6, COL1A1, COL4A1, COL9A2, COMMD2, COMMD3, COMMD5, COMMD6, COMT, COMTD1, COPA, COPB1, COPE, COPS2, COPS3, COPS5, COPS6, COPS9, COPZ1, COQ2, COQ4, CORO1B, COX20, COX7A2L, CPNE1, CPNE3, CPSF2, CPSF6, CRACR2B, CREB3, CREB3L1, CREB3L2, CREG1, CRELD2, CRIP1, CRIPT, CRTAP, CSNK2A1, CSNK2B

Column: DataSheet1.PDF-14-CST3
Caption: Click here for additional data file
Genes (42): CCN1, CCN2, CSTB, CTDNEP1, CTDSP2, CTHRC1, CTNNB1, CTSB, CTSC, CTSK, CTSZ, CTTN, CUEDC2, CUL4B, CUTA, CXCL1, CXCL12, CXCL14, CXCL2, CXCL6, CXCR4, CYB5R3, CYBA, CYBRD1, CYC1, CYCS, CYGB, CYSTM1, DAD1, DAZAP2, DBI, DCN, DCTN2, DDA1, DDAH2, DDT, DDX5, DECR1, DEF8, DEGS1, DEK, DEPP1

Column: DataSheet1.PDF-15-CST3
Caption: Click here for additional data file
Genes (43): CSTB, CTNNA1, CTNNB1, CTNNBL1, CTSA, CTSB, CTSH, CTSO, CTTN, CTU2, CUL4A, CUTA, CWC15, CXCL1, CXCL3, CXXC5, CYB5B, CYB5R3, CYBA, CYC1, CYP20A1, CYP27A1, CYP2C18, CYTH2, DAD1, DAP, DAP3, DBI, DCTN2, DCTN3, DCTN6, DDAH2, DDOST, DDRGK1, DDX19A, DDX19B, DDX27, DECR1, DEF8, DEGS1, DENND2D, DERL2, ZFTRAF1

Column: DataSheet1.PDF-15-DGCR6L
Caption: Click here for additional data file
Genes (42): DKK3, DLGAP4, DNAJA1, DNAJB1, DNAJC15, DNAJC4, DNPH1, DPM2, DPP4, DPY30, DPYSL3, DR1, DRAP1, DSTN, DUSP23, DYNC1I2, DYNLL1, DYNLRB1, DYNLT1, EAPP, EBF1, ECM1, ECM2, EDF1, EDIL3, EDNRA, EEF1A1, EEF1B2, EEF1D, EEF1G, EEF2, EFEMP1, EFEMP2, EFHD1, EGFL6, EHD2, EI24, EID1, EIF1, EIF2S2, EIF3F, EIF3G

Column: DataSheet1.PDF-16-DGAT1
Caption: Click here for additional data file
Genes (42): DHRS4, DHRSX, DKC1, DLGAP4, DLGAP5, DMBT1, DNAJA1, DNAJB1, DNAJB11, DNAJB6, DNAJC1, DNAJC10, DNAJC15, DNAJC3, DNAJC7, DNASE1L1, DNASE2, DNPEP, DNTTIP1, DPCD, DPEP1, DPM1, DPP7, DRAP1, DSG2, DSTN, DTYMK, DUOX2, DUSP4, DYNC1I2, DYNLL1, DYNLRB1, DYNLT1, EAF1, EBAG9, EBNA1BP2, EBPL, ECHS1, ECM1, ECPAS, ECT2, EDF1

Column: DataSheet1.PDF-16-EIF3H
Caption: Click here for additional data file
Genes (43): EIF3I, EIF3J, EIF3K, EIF3L, EIF3M, EIF4A1, EIF4A2, EIF4E2, EIF4G2, EIF5, EIF5A, EIF5B, EIF6, ELF3, ELN, ELOB, ELOC, EMC10, EMC4, EMC6, EMID1, EMILIN1, EMP1, EMP3, ENAH, ENC1, ENHO, ENO1, ENSA, ENTPD1, ENY2, EPAS1, EPCAM, EPS8, ERGIC3, ERH, ERLEC1, ERP29, ESAM, ESD, ETFA, EVA1B, F3

Column: DataSheet1.PDF-17-EDN1
Caption: Click here for additional data file
Genes (42): EEF1A1, EEF1AKMT4, EEF1D, EEF2, EEPD1, EFNA3, EGFL7, EHBP1L1, EHD1, EI24, EIF1, EIF1AD, EIF2A, EIF2S2, EIF3D, EIF3E, EIF3F, EIF3G, EIF3H, EIF3I, EIF3M, EIF4A2, EIF4A3, EIF5B, EIF6, ELF1, ELF3, ELOB, ELOC, ELOVL1, EMC4, EMC6, EMC7, ENC1, ENO1, ENOPH1, ENSA, ENY2, EPB41L2, EPCAM, EPDR1, EPHA2

Column: DataSheet1.PDF-17-F8A1
Caption: Click here for additional data file
Genes (43): ANTKMT, CD44, CIAO2B, FAAP20, FABP1, FABP4, FABP5, FADS1, FADS3, FAM107A, FAM13C, FAM162A, FAM177A1, FAM20C, FAM3C, FAU, FBLIM1, FBLN1, FBLN2, FBN1, FBXO32, FBXW5, FCGBP, FILIP1, FILIP1L, FIS1, FKBP10, FKBP1A, FKBP2, FKBP5, FKBP8, FLNA, FLOT1, FLYWCH2, FMOD, FOS, FOSB, FOXO3, FOXP1, FRMD4A, GASK1B, MIMS2, OCA2

Column: DataSheet1.PDF-18-EPHB3
Caption: Click here for additional data file
Genes (42): ANTKMT, CIAO2B, CYRIB, DENND10, ERCC1, ERGIC3, ERLEC1, ERO1A, ERP44, ESD, ESF1, ESYT2, ETFA, ETNK1, ETS1, ETS2, ETV4, EXOSC3, EXOSC4, EXOSC7, FAAP20, FABP1, FAM13A, FAM3A, FAM3D, FANCC, FANCF, FAU, FBXO2, FBXO7, FBXO8, FBXW5, FDFT1, FDPS, FDX1, FERMT1, FGFR1, LRATD1, MIMS2, TASOR, TIMCC, VCF1

Column: DataSheet1.PDF-18-FSTL1
Caption: Click here for additional data file
Genes (43): FSTL3, FTH1, FTL, FUNDC2, FXR1, FXYD3, FXYD5, GABARAP, GABARAPL1, GABARAPL2, GADD45A, GADD45B, GADD45GIP1, GAPDH, GDI2, GEM, GHITM, GJC1, GLMP, GLRX, GLRX3, GLRX5, GLUL, GNAI2, GNAS, GNB2, GNG11, GNG5, GOLT1B, GORASP2, GPX3, GPX4, GPX7, GREM1, GRIA4, GRINA, GSTO1, GSTP1, GTF2A2, GTF3A, GTF3C6, GUCA2A, GUCA2B

Column: DataSheet1.PDF-19-FGFRL1
Caption: Click here for additional data file
Genes (40): FHL2, FIBP, FILIP1L, FIS1, FKBP11, FKBP2, FKBP3, FKBP8, FKBP9, FLOT1, FNTA, FOXA3, FRG1, FSCN1, FTL, FTSJ1, FUBP3, FUT2, FUT3, FUT8, FXR1, FXYD5, GABARAP, GABARAPL2, GADD45GIP1, GAL, GALE, GALNT3, GALNT6, GALNT7, GAPDH, GBA1, GBP3, GCAT, GCLC, GCNT3, GDE1, GDI2, GEMIN6, GEMIN8

Column: DataSheet1.PDF-19-GUCY1A1
Caption: Click here for additional data file
Genes (42): GUCY1B1, GUK1, GYPC, H1-0, H2AJ, H2AZ1, H2AZ2, H3-3A, HAAO, HAPLN1, HAPLN3, HCFC1R1, HDAC2, HDLBP, HEBP2, HES1, HEYL, HHIP, HIF1A, HIGD1B, HIGD2A, HIKESHI, HINT1, HINT2, HIP1, HLA-A, HLA-B, HLA-C, HLA-E, HMGN1, HMGN2, HMGN3, HNRNPA0, HNRNPA1, HNRNPA2B1, HNRNPA3, HNRNPC, HNRNPDL, HNRNPK, HOPX, HOXB2, MACROH2A1

Column: DataSheet1.PDF-20-GGH
Caption: Click here for additional data file
Genes (43): GHITM, GID8, GJB1, GLG1, GLO1, GLRX, GLRX2, GLRX3, GMDS, GMPPA, GMPS, GNAS, GNB2, GNG12, GNG5, GNPTG, GOLGA7, GOLPH3, GORASP2, GOSR2, GPAA1, GPATCH4, GPR160, GPRC5A, GPX2, GRHPR, GRINA, GRPEL1, GSDMD, GSKIP, GSS, GSTK1, GSTO1, GSTO2, GSTP1, GTF2E2, GTF2H1, GTF2H5, GTF2I, GTF2IRD2, GTF3A, GTF3C1, GTF3C5

Column: DataSheet1.PDF-20-HOXB7
Caption: Click here for additional data file
Genes (40): HSBP1, HSD17B10, HSF1, HSP90AA1, HSP90AB1, HSP90B1, HSPA1A, HSPA1B, HSPA5, HSPA8, HSPB1, HSPB2, HSPB6, HSPD1, HSPE1, HSPG2, HSPH1, HTRA1, IAH1, ID2, ID3, ID4, IDH3G, IDS, IER2, IER3, IER3IP1, IFI27, IFI27L2, IFI6, IFITM1, IFITM2, IFITM3, IFT20, IGF1, IGFBP3, IGFBP4, IGFBP5, IGFBP6, IGFBP7

Column: DataSheet1.PDF-21-GTPBP4
Caption: Click here for additional data file
Genes (43): GUCA2A, GUCA2B, GUK1, GULP1, GYG1, GZF1, GZMB, H1-0, H2AC25, H3-3A, HADHA, HCCS, HCFC1R1, HCK, HDAC1, HDAC2, HDGF, HDLBP, HEBP1, HEBP2, HEMK1, HES6, HEXB, HIBADH, HIF1A, HLA-DMA, HLA-DMB, HLA-DRA, HLA-DRB1, HLA-E, HLA-F, HM13, HMG20B, HMGA1, HMGB1, HMGB3, HMGCL, HMGN1, HMGN3, HNMT, HNRNPA1, HNRNPA2B1, MACROH2A1

Column: DataSheet1.PDF-21-IGHG3
Caption: Click here for additional data file
Genes (40): IL17B, IL32, ILK, IMPDH2, INAFM1, INHBA, INSC, ISCU, ISG15, ISLR, ISOC2, ISYNA1, ITGA1, ITGAE, ITGAV, ITGB1, ITGB1BP1, ITGB5, JADE1, JAG1, JCHAIN, JOSD2, JTB, JUNB, KANK2, KCNA5, KCNE4, KCNMB1, KDELR2, KDELR3, KIF5B, KLHL23, KNOP1, KRT10, KRT19, KRT8, KRTCAP2, KTN1, KXD1, LAMB2

Column: DataSheet1.PDF-22-HNRNPA3
Caption: Click here for additional data file
Genes (43): HNRNPK, HOOK2, HOOK3, HOXA10, HOXA9, HOXD9, HSBP1, HSD17B10, HSD17B12, HSF1, HSP90AA1, HSP90AB1, HSP90B1, HSPA1A, HSPA1B, HSPA5, HSPA8, HSPB1, HSPBP1, HSPD1, HSPE1, HSPH1, HTATIP2, HYAL2, HYOU1, ICA1, ID1, IDH2, IDH3B, IDH3G, IER3IP1, IFI27L2, IFI35, IFI6, IFITM1, IFITM3, IFRD2, IFT172, IFT20, IFT27, IFT43, IGBP1, IGFBP5

Column: DataSheet1.PDF-22-LAMTOR1
Caption: Click here for additional data file
Genes (39): LAMTOR2, LAMTOR4, LAMTOR5, LASP1, LBH, LDHA, LDHB, LGALS1, LGALS3BP, LGALS4, LGI4, LHFPL6, LIFR, LITAF, LMCD1, LMNA, LOXL2, LPP, LRP1, LRP10, LRRC32, LRRFIP1, LRRFIP2, LSM1, LSM10, LSM2, LSM4, LSM5, LSM7, LSM8, LSP1, LTBP1, LTBP4, LUM, LURAP1L, LY6E, LY96, M6PR, MAF1

Column: DataSheet1.PDF-23-IGFBP7
Caption: Click here for additional data file
Genes (36): IL18, IL1RN, ILF2, ILK, IMP3, IMP4, IMPDH2, INPP1, IRS2, ISOC2, ISY1, ISYNA1, ITFG1, ITGA6, ITGB1BP1, ITGB4, ITLN1, JAGN1, JAK1, JCHAIN, JKAMP, JPT1, JTB, JUN, JUP, KANSL2, KARS1, KAT2B, KAT6A, KCNC4, KCNE3, KCNK6, KCNN4, KCTD14, KDELR1, KDELR2

Column: DataSheet1.PDF-23-MAGED2
Caption: Click here for additional data file
Genes (40): MANF, MAP1B, MAP3K13, MAP3K20, MAP3K7CL, MAP4, MAPRE2, MARCKS, MATN2, MCAM, MCL1, MCRIP1, MCRS1, MCTS1, MDH2, MDK, MED22, MEF2C, METAP2, METTL26, METTL9, MFAP2, MFAP4, MFF, MFGE8, MGAT1, MGP, MGST2, MGST3, MICOS10, MIEN1, MIF, MLF2, MMP11, MMP14, MMP2, MMP23B, MOB1A, MORF4L1, MORF4L2

Column: DataSheet1.PDF-24-KDELR3
Caption: Click here for additional data file
Genes (40): KDM1A, KHDC4, KIAA1549, KIF12, KIF5B, KLF7, KLHDC2, KLK1, KRT17, KRT18, KRT19, KRT7, KRT8, KRTCAP2, KRTCAP3, KXD1, LACTB2, LAD1, LAMP2, LAMTOR1, LAMTOR5, LAP3, LAPTM4A, LAPTM4B, LARGE2, LARP6, LCN2, LDHA, LEFTY1, LETMD1, LGALS3, LGALS3BP, LGALS4, LGR5, LIMS1, LLPH, LMAN1, LMAN2, LPCAT1, NHSL3

Column: DataSheet1.PDF-24-MPC2
Caption: Click here for additional data file
Genes (43): KGD4, MPG, MPLKIP, MPZL1, MRFAP1, MRGPRF, MRPL12, MRPL14, MRPL16, MRPL20, MRPL23, MRPL32, MRPL33, MRPL34, MRPL36, MRPL41, MRPL42, MRPL47, MRPL51, MRPL52, MRPL54, MRPL55, MRPL57, MRPS12, MRPS15, MRPS16, MRPS21, MRPS34, MRPS6, MSN, MSRB2, MSRB3, MT-ATP6, MT-CO1, MT-CO2, MT-CO3, MT-CYB, MT-ND1, MT-ND2, MT-ND3, MT-ND4, MT-ND5, MT1E
